Paper: PMC7041720 (part 2 of 4)
Gene lists read by software from the paper's tables and supplementary files (Rummagene). Names were converted to human gene symbols, whatever the organism studied; row order is not kept.

Column: JEM_20191130_TableS6.xlsx-enteroendocr_in_large_intestine-Unnamed_0
Caption: peptidyl glycine α-amidating monooxygenase, peptide tyrosine-tyrosine, and insulin-like peptide 5; Fig. 3 C and **Table S6**  Click here for additional data file
Genes (395): ACTG1, ADD1, ADH1C, AFF4, AHI1, AK1, ALG5, ANK2, ANKIB1, ANXA7, APOD, APP, APPL1, ARID3A, ARIH1, ARL3, ARRDC3, ARSD, ATP2A2, ATP2A3, ATP5F1A, ATP5MC2, ATP5PB, ATP6V0B, ATP6V1A, ATP6V1C2, ATP6V1G1, ATP8A1, AZIN1, B3GNT7, BANF1, BEX3, BIVM, BTG2, BTG3, C12orf57, C18orf32, C1QBP, C7, CA1, CA2, CA4, CACNA1D, CBFA2T2, CBLN2, CCDC14, CCDC28B, CCL20, CD24, CD320, CD9, CDC42EP5, CEACAM7, CEBPB, CEP126, CEP15, CHD3, CHD6, CHD7, CIRBP, CKB, CMIP, CNPY2, CNPY3, COL2A1, COMMD6, COTL1, CPB1, CPE, CSDE1, CSNK1A1, CTBS, CTSB, CXCL1, CXCL2, CXCL6, CXXC4, CYP2W1, DAAM1, DDX5, DHX15, DNAJC7, DRC8, DSTN, DVL3, DYNC1LI2, EEF1G, EGR3, EGR4, EIF3L, ELAVL4, EPC1, EPHB3, ETV1, FAM174B, FAM3D, FBXO7, FKBP1A, FOS, FOSB, FOXO1, FOXP1, FRYL, G3BP2, GABARAP, GARRE1, GCG, GCLC, GDF15, GFPT1, GFRA3, GLIS3, GLUL, GNAS, GNG2, GPR15LG, GPRIN3, GPX2, GSE1, GTF2I, GULP1, H2AJ, H2AZ2, H3-3A, HACD3, HDGF, HDLBP, HES1, HEY1, HMGCS1, HMGCS2, HMGN2, HNRNPA1, HNRNPK, HOXA10, HOXB13, HOXB9, HOXD10, HOXD11, HOXD13, HSD17B12, HTATSF1, IER5, IFT20, IGF1R, IGF2BP2, IGFBP2, IGFBP3, IL2RG, INSL5, INSM1, IRF2BP2, IRF2BPL, ISYNA1, ITFG1, ITGB1, ITGB1BP1, ITLN1, ITM2C, ITPR2, JUN, JUNB, JUND, KHDRBS1, KIF5C, KIF9, KLF10, KLF4, KLF5, KPNA5, KRT10, LAGE3, LARP1, LDHB, LEFTY1, LENG8, LFNG, LGALS9, LRATD1, LYPLA2, MACROH2A2, MAD1L1, MAFA, MAPK1, MARCKS, MARCKSL1, MAZ, MCCC2, MCRIP1, MDK, METTL5, MLXIP, MORF4L1, MPZL1, MRPL48, MSI2, MT-ATP6, MT-ND1, MT-ND6, MTURN, MUC12, MUC4, MUC5B, MYADM, MYO1B, NAP1L1, NBEAL1, NCBP2, NDUFS5, NEO1, NEU4, NIPBL, NISCH, NME1, NOL4, NPM3, NTHL1, NUCKS1, NUPR1, NUTF2, NXPE4, OCIAD2, ODC1, OGA, OR51E2, PAM, PAPPA2, PARM1, PARP1, PCDH9, PDXDC1, PEG10, PIGR, PLA2G2A, PLCB4, PNISR, PNKD, PPP1CB, PPP3CA, PRAC1, PRAC2, PRDM2, PRDX5, PRDX6, PSAP, PSTPIP1, PTMA, PTMS, PTP4A1, PTPRD, PTPRN2, PYGB, PYY, QPCT, RAB11A, RAB2A, RAB3B, RARRES2, RASA4, RASD1, RBM3, RBM38, RBMX, RBP4, RFX3, RGCC, RGS17, RHOB, RNASE1, RNF186, RNF2, RPL10A, RPL15, RPL17, RPL22, RPL23, RPL24, RPL26, RPL27, RPL3, RPL30, RPL31, RPL32, RPL36A, RPL37, RPL37A, RPL38, RPL39, RPL4, RPL5, RPL6, RPL7, RPL9, RPLP2, RPS11, RPS12, RPS13, RPS16, RPS17, RPS18, RPS20, RPS21, RPS24, RPS29, RPS4X, RPS7, RPS8, RPSA, RXFP4, S100A10, SAT1, SATB2, SCARB2, SCGB2A1, SCGN, SDC4, SEC11A, SEC11C, SELENBP1, SERINC5, SH2B1, SLC25A3, SLC26A2, SLC26A7, SLC44A1, SLC4A4, SLC5A8, SLPI, SMAD2, SMARCB1, SMARCC1, SNRPC, SOD3, SOX4, SOX9, SPAG7, SPOCK1, SRF, SRPK1, SRSF1, SRSF2, SSR4, ST14, ST6GAL1, ST6GALNAC1, ST6GALNAC6, STAG2, STMN1, STMN3, SUMO2, SYNE2, SYT1, TAGLN2, TBPL1, TCEAL9, TERF1, TFPI, THOC2, THSD7A, TIMP1, TLE5, TMED7, TMED9, TMEM123, TMT1A, TNNC1, TNRC18, TNRC6C, TPH1, TRMT9B, TRPM4, TUBA1A, TUBA1B, TUBB4B, TUSC3, UBA52, UCP2, UGP2, UQCRH, USP16, USP22, USP34, USP7, VAMP2, VASP, VEGFB, VIM, VPS13C, VSIG2, WFDC2, XPO1, ZBTB10, ZFP36L2, ZG16, ZKSCAN1

Column: JEM_20191130_TableS6.xlsx-enteroendocrine_in_colon-Unnamed_0
Caption: peptidyl glycine α-amidating monooxygenase, peptide tyrosine-tyrosine, and insulin-like peptide 5; Fig. 3 C and **Table S6**  Click here for additional data file
Genes (389): AAMP, ACAA2, ADH1C, ANXA13, ANXA2, APOL4, APPL2, ARL16, ARLN, ARPC1A, ARPC5L, ARRDC4, ARVCF, ATP2A3, ATP5MJ, ATP5PB, ATP5PF, ATP5PO, ATP6V0B, ATP6V1D, BBC3, BBIP1, BIK, BRPF3, BSG, BTG2, BUB3, BUD31, C1QBP, C1orf21, C8orf82, CA2, CA4, CA7, CAMTA1, CCDC14, CCL20, CD24, CD63, CD9, CDKN1C, CEACAM1, CEACAM5, CEACAM6, CEACAM7, CES1, CFL1, CHPT1, CIAPIN1, CIB1, CIRSR, CISD2, CKS2, CLCA1, CLIC1, CLNS1A, COA3, COL9A3, COX6C, COX7A2, COX7B, CRCP, CREBRF, CREM, CSDE1, CSTB, CTTNBP2NL, CXCL2, CYB5D1, CYBA, DBNL, DCXR, DDA1, DDAH2, DDIT4, DEDD2, DMBT1, DNPH1, DSEL, DUSP2, DUSP23, DYNLL1, EFHC1, EI24, EIF2A, EIF3D, EIF3F, EIF3H, EIF5A, ELF2, ELOC, EMC6, EMC9, ENSA, ERI3, ETHE1, ETNK1, FCGBP, FRYL, GADD45G, GCSH, GEMIN8, GMDS, GNAI3, GNG4, GNG5, GPR15LG, GPX1, GPX2, GSTA4, GSTP1, HES1, HES2, HES6, HIBADH, HINT3, HM13, HMGB3, HMGCS2, HMGN1, HNRNPA1, HOXA7, HOXA9, HOXB6, HOXB8, HOXB9, HSD11B2, HSD17B10, HSPE1, IER3, IFITM3, IGFBP2, ILF3, ISL1, KHDC4, KLC1, KLF4, KLK12, KMT2B, KRT18, KRTCAP3, L1TD1, LACTB, LARP1B, LCN2, LDHB, LDLRAP1, LGALS3, LGALS9, LRP10, LRRC8A, LSM5, LTAP1, LXN, LYPD8, LYZ, MAPKAP1, MAPRE1, MAPRE3, MARCKSL1, MDK, MED19, MESD, MGST1, MKKS, MLEC, MLF2, MLST8, MMP24OS, MPC2, MRPL15, MRPL21, MRPS12, MRPS14, MRPS16, MRPS17, MT1G, MT1H, MT1M, MT2A, MTPN, MYCBP, MZT2A, MZT2B, NAA38, NBL1, NDUFA6, NDUFB11, NDUFB6, NDUFS6, NENF, NEUROG3, NFKBIA, NFKBIZ, NHP2, NICOL1, NIPSNAP2, NME4, NOXO1, NPM1, NR2F6, NSMCE1, NTM, NUDC, NUDT4, OAZ2, ODF2L, OLFM4, OST4, OTOP2, PCF11, PDE4C, PDRG1, PGAP2, PIGR, PIP5K1B, PLA2G2A, PLAC8, PLEK2, POLE4, POLR2H, POLR2K, POP7, POU2AF3, PPA2, PPDPF, PPIA, PPP1R15A, PPP1R1B, PRDX1, PRDX2, PRDX3, PRDX5, PRELID1, PRKAB1, PRPF40A, PRPH, PSMB1, PSMB3, PSMB8, PSME1, PTMA, R3HDM4, RAB11B, RAB32, RAB5IF, RAB7A, RAC1, RACK1, RAF1, RASA4, RBM18, RBM3, RBP4, REP15, RGS16, RNASET2, RNF7, RPA2, RPL10, RPL10A, RPL13, RPL15, RPL18A, RPL21, RPL22, RPL26, RPL27, RPL32, RPL34, RPL35, RPL35A, RPL36, RPL39, RPL4, RPL41, RPL7, RPL8, RPLP0, RPLP1, RPS10, RPS12, RPS13, RPS14, RPS15, RPS15A, RPS16, RPS18, RPS19, RPS2, RPS23, RPS25, RPS27L, RPS3, RPS4X, RPS4Y1, RPS6, RPS7, RPS8, RPS9, RPSA, RSL24D1, RTN1, RTN3, S100A14, S100A16, SEC11C, SEC61B, SEC61G, SERF2, SERP1, SFXN4, SH3BGRL3, SHD, SINHCAF, SLC25A10, SLC25A11, SLC25A3, SLC25A6, SLC35B2, SMIM19, SNRPB, SNRPC, SNRPD2, SNRPF, SNRPG, SNX5, SOX4, SPIB, SPINK4, SPRING1, SRI, SRM, SRSF9, SS18L2, SSBP1, STARD10, STAT2, STK39, STMN1, STX8, SWI5, TAF1D, TAX1BP3, TBC1D7, TBPL1, TCEAL1, TCEAL9, TFF3, TFG, TIMM13, TIMM17A, TIMM8B, TMEM123, TMEM147, TMEM184A, TMEM258, TMEM54, TMSB10, TOB1, TOM1L2, TPD52L1, TPM1, TPPP3, TRAPPC9, TRIQK, TRMT9B, TSC22D1, TSC22D4, TSLIG3B, TSPAN8, TSPO, TST, UAP1, UBXN1, UQCR10, UQCRQ, URAD, UXT, VCF1, VPS13B, VPS25, YBX1, YIF1A, ZDHHC3, ZNF280D, ZNF444, ZNF524, ZNG1E

Column: JEM_20191130_TableS6.xlsx-enteroendocrine_in_rectum-Unnamed_0
Caption: peptidyl glycine α-amidating monooxygenase, peptide tyrosine-tyrosine, and insulin-like peptide 5; Fig. 3 C and **Table S6**  Click here for additional data file
Genes (344): ACOT11, ACTG1, ADD1, AFF3, AFF4, AHI1, AK1, ANK2, ANKIB1, ANKRD11, ANXA7, APOD, APP, ARID3A, ARL3, ARRDC3, ARSD, ARX, ASCL1, ATP2A2, ATP2C1, ATP5F1A, ATP5MC2, ATP6V1C2, ATP6V1G1, ATP8A1, AUTS2, AZIN1, B3GNT7, BACC1, BANF1, BEX3, BIVM, BTG2, BTG3, C18orf32, C7, CA1, CA2, CACNA1D, CBFA2T2, CBLN2, CCDC14, CCDC28B, CCNI, CD24, CDC42, CDKN2A, CEBPB, CEP126, CEP15, CHD6, CHD7, CIRBP, CKB, CLPTM1L, CMIP, CNIH2, CNPY3, COL2A1, COMMD6, COTL1, CPB1, CPE, CRYBA2, CSDE1, CSNK1A1, CTBS, CTSB, CXCL1, CXCL6, CXXC4, CYP2W1, DAAM1, DBN1, DDX17, DDX3X, DDX5, DHX15, DICER1, DMKN, DNAJC7, DYNC1LI2, EAF1, EEF1G, EGR3, EGR4, EPHB3, ETV1, ETV6, F5, FAIM, FAM3D, FBXO7, FEV, FKBP1A, FOS, FOSB, FOXA1, FOXO1, FOXP1, G3BP2, GARRE1, GCG, GCLC, GDF15, GFRA3, GLCCI1, GLIS3, GLUL, GNAS, GNB1, GNG2, GOLM2, GPRIN3, GRK3, GSE1, GTF2I, GULP1, H1-10, H2AJ, H2AZ2, H2BC5, HDGF, HDLBP, HECTD1, HEY1, HNRNPK, HOOK3, HOXB13, HOXD10, HOXD11, HOXD13, HSD17B12, HSPA5, HUWE1, IARS2, ID2, ID3, IDS, IER5, IGF1R, IGF2BP2, IGFBP2, IGFBP3, IL2RG, INSL5, INSM1, IRF2BP2, IRF2BPL, ITFG1, ITGB1, ITLN1, ITM2C, ITPR2, JUN, JUNB, JUND, KIAA1191, KIF5C, KLF5, KMT2E, KPNA5, KPNA6, KPNB1, LDHB, LDLRAD4, LEFTY1, LENG8, LFNG, LIMA1, LPCAT4, MACROH2A2, MAFA, MAP1B, MAP7, MAPK1, MARCKS, MAZ, MCCC2, MDK, MGAT1, MKNK2, MLLT6, MLXIP, MMP2, MORF4L1, MPZL1, MSI2, MT-ATP6, MT-ND1, MTURN, MUC12, MYADM, N4BP2L1, NAP1L1, NBEAL1, NDUFS1, NDUFS5, NEDD9, NEU1, NEU4, NISCH, NOL4, NTHL1, NUCKS1, NUPR1, NUTF2, ODC1, OR51E2, PAM, PAPPA2, PARL, PARM1, PCDH9, PCSK1, PDXDC1, PEG10, PIGR, PLCB4, PNISR, PNKD, PPP1CB, PPP3CA, PPP3CB, PRAC1, PRAC2, PRDX6, PRKACB, PSAP, PSCA, PSTPIP1, PTMS, PTPRD, PTPRN2, PUM1, PYY, QPCT, RAB18, RAB3B, RAD21, RARRES2, RASD1, RBBP7, RBM38, RBMX, RFX3, RGCC, RHBDD2, RHOB, RNASE1, RNF144A, RNF186, RNF2, RNMT, RPL17, RPL24, RPL30, RPL37A, RPS11, RPS16, RPS20, RXFP4, S100A10, SAT1, SATB2, SCARB2, SCGN, SCN9A, SDC4, SEC11C, SEC63, SERINC5, SETD5, SEZ6L2, SF1, SF3B1, SLAIN2, SLC18A1, SLC25A36, SLC26A2, SLC26A7, SLC44A1, SLC5A8, SLC7A2, SLPI, SMARCC1, SND1, SOX4, SOX9, SPOCK1, SRF, SRSF2, SSBP3, SSR1, SSR4, ST14, ST6GAL1, ST6GALNAC1, ST6GALNAC6, STAG2, STMN3, STXBP1, SUDS3, SUMO2, SYNE2, SYT1, SYT13, TACC1, TERF1, TFPI, THSD7A, TIMP1, TMED10, TMT1A, TNNC1, TNRC18, TNRC6A, TNRC6C, TOP2B, TPH1, TSPAN5, TTC39A, TTLL7, TUBA1A, TUBA1B, TUBB4B, TUSC3, TXNIP, UCP2, USP38, VAV3, VEGFB, VIM, VPS13C, VSIG2, WFDC2, XPO1, YPEL5, YY1, ZBTB10, ZFP36L2, ZG16, ZKSCAN1

Column: JEM_20191130_TableS1.xlsx-union_de_all_roc-Unnamed_0
Caption: (Butler et al., 2018). Based on previously reported cell markers (Fig. S2 A and **Table S1**)  Click here for additional data file
Genes (623): AADAC, ABCC3, ACAA1, ACE, ACE2, ADIRF, ADRA2A, AGPAT2, AHCY, AKAP19, AKR1A1, AKR7A3, ALDH1B1, ALDH2, ALDOB, ALPI, AMN, ANAPC11, ANP32B, ANP32E, ANPEP, ANXA4, AOC1, APOA1, APOA4, APOB, APOC3, APRT, AQP1, AQP3, ARFGEF3, ARHGAP11A, ARL4A, ARL6IP1, ARPC2, ARPC3, ASAH1, ASCL2, ASF1B, ASPM, ASS1, ATF3, ATOH1, ATOX1, ATP1A1, ATP5F1A, ATP5MC3, ATP5MG, ATP5MK, ATP6V0B, AURKB, B2M, BBLN, BCAS1, BCL2L12, BCL7C, BEST2, BEST4, BEX2, BIRC3, BIRC5, BLOC1S1, BLVRB, BTG2, BUB3, BZW2, C11orf86, C12orf75, C19orf33, C1QTNF12, CA4, CA7, CACNA1A, CACYBP, CADPS, CALM2, CARD16, CARHSP1, CBR1, CBX3, CBX5, CBX6, CCDC34, CCNA2, CCNB1, CCNB2, CCND1, CCNI, CCT6A, CD63, CD68, CD74, CDC20, CDCA3, CDCA7, CDCA8, CDHR2, CDHR5, CDK1, CDK6, CDKN1A, CDKN3, CDT1, CEACAM5, CEACAM6, CEACAM7, CENPF, CENPH, CENPK, CENPM, CENPN, CENPU, CENPW, CEP126, CES2, CFDP1, CFL1, CFTR, CHCHD2, CHGA, CHGB, CHP2, CIDEB, CKAP2, CKB, CKLF, CKS1B, CKS2, CLCA1, CLDN15, CLDN3, CLDN4, CLIC1, CMBL, CMSS1, CNDP2, CNN3, COTL1, COX5A, COX7C, CPE, CPO, CREB3L3, CRIP1, CRYBA2, CST3, CTSD, CTSE, CYB5A, CYBRD1, CYP2D6, CYP3A4, CYP3A5, DDX39A, DDX5, DEFA5, DEK, DGAT1, DHFR, DHRS11, DHRS7, DMBT1, DNAJC12, DNAJC9, DNASE1, DNASE2, DNMT1, DPEP1, DTYMK, DYNC2I2, EDF1, EEF1B2, EEF2, EGR1, EID1, EIF3D, ENPEP, EPCAM, EPHB3, ERGIC1, ERH, ERLN, ESPN, ETHE1, ETS2, ETV1, EZH2, EZR, FABP1, FABP2, FABP6, FAM3B, FAU, FBP1, FBXL2, FBXW5, FCGBP, FCGRT, FEN1, FEV, FKBP1A, FOS, FOSB, FOXA3, FOXM1, FRZB, FTH1, FTL, FUOM, FXYD3, GABARAP, GCG, GCH1, GCLC, GCSH, GDA, GGCT, GINS2, GLRX, GMNN, GNG2, GNPTAB, GOLM1, GPR15LG, GPRC5C, GPSM2, GPX4, GRN, GSN, GSTA1, GTSE1, GUCA2A, GUCA2B, GUCY2C, GUK1, H1-10, H2AX, H2AZ2, H3-3B, H4C3, HACD3, HDAC2, HEBP1, HELLS, HEPACAM2, HES1, HES4, HHLA2, HIGD1A, HINT1, HLA-A, HLA-C, HLA-DQB1, HLA-DRA, HLA-DRB1, HLA-DRB5, HMGA1, HMGB2, HMGB3, HMMR, HNRNPA2B1, HNRNPAB, HNRNPD, HNRNPF, HNRNPR, HP1BP3, HPCAL1, HPGD, HPRT1, HRCT1, HSD17B11, HSD17B2, HSP90AA1, HSPB1, HSPE1, ID1, ID3, IER2, IFI27, IFITM2, IL18, IL32, ILF2, ILF3, INSM1, ISG15, ITGB3BP, ITLN1, ITM2C, JUNB, JUND, KCTD12, KHDRBS1, KHK, KIF20B, KIF22, KIFC1, KLF4, KLK11, KPNA2, KPNB1, KRT18, KRT19, KRT20, KRT8, KRT81, LBR, LCN2, LDHA, LEAP2, LGALS2, LGALS3BP, LGR5, LITAF, LMNB1, LMNB2, LRP1, LRRC26, LSM3, LSM4, LUC7L3, LYPD8, LYZ, MAD2L1, MAF, MALL, MB, MCM3, MCM5, MCM7, MDK, MEIS1, MEP1A, MGAM, MICOS10, MIF, MIS18A, MIS18BP1, MISP, MKI67, MLPH, MME, MND1, MPST, MRPL11, MRPL12, MRPL37, MRPL51, MS4A10, MS4A8, MSLN, MT-CO1, MT-ND2, MT-ND5, MTTP, MUC12, MUC17, MVP, MYH14, MYL12B, MYL6B, MYO1A, MZT1, MZT2A, NAALADL1, NACA, NACA2, NAE1, NAPRT, NASP, NBPF14, NBPF19, NEURL1, NEUROD1, NHERF1, NICOL1, NISCH, NKX2-2, NOB1, NOP53, NOP56, NOTCH2, NR1H4, NSD2, NUCB2, NUDCD2, NUDT1, NUDT21, NUF2, NUSAP1, OAT, OLFM4, OSTF1, OTOP2, PA2G4, PAFAH1B3, PAICS, PAM, PAXX, PBK, PBLD, PCK1, PCK2, PCLAF, PCNA, PCSK1, PCSK1N, PDE4C, PDK4, PDZK1, PDZK1IP1, PEPD, PFN1, PHB1, PHGR1, PHLDA2, PLA2G2A, PLAAT4, PLAC8, PMP22, POLE3, PPDPF, PPIC, PPIF, PPIH, PPM1G, PRAP1, PRC1, PRDX3, PRKDC, PROX1, PRPS2, PRR13, PRSS3, PSIP1, PSME2, PTGES3, PTGR1, PTMS, PTPRN2, PTTG1, PYY, QPCT, RAB26, RAB27A, RAB3B, RACGAP1, RAD21, RAD51AP1, RAP1GAP, RASD1, RBBP7, RBMX, RBP2, REEP6, REG1B, REG4, REP15, RGMB, RHAG, RHEB, RHOC, RHOV, RIMBP2, RNASE11, RNASEH2A, RNASEH2B, RNASET2, RNF43, RNPS1, RPA3, RPL36A, RPS26, RPSA2, RRM1, RRM2, RSL1D1, RTN4, S100A10, S100A11, S100A14, S100A16, S100A6, SAT1, SAT2, SCG2, SCG3, SCG5, SCGN, SCIN, SCNN1A, SCT, SDCBP2, SEC11C, SELENOK, SELENOM, SELENOP, SEMA3B, SERF2, SERP1, SERPINA1, SFPQ, SGK1, SGO1, SH3BGRL3, SH3KBP1, SI, SIVA1, SKA2, SKP2, SLC10A2, SLC15A1, SLC26A3, SLC29A4, SLC39A5, SLC51A, SLC51B, SLC5A1, SLC5A12, SLC67A1, SLC6A19, SLC6A8, SLC7A7, SLC7A9, SMC1A, SMC2, SMC4, SMIM14, SMIM24, SMOC2, SMPDL3A, SNRNP25, SNRPA, SNRPG, SNRPN, SOX9, SPC25, SPDEF, SPIB, SPINK1, SPINK4, SPINT1, SRP9, SRPK1, SRSF2, SRSF3, SSR4, SSRP1, ST13, STMN1, SULT1A1, SULT1A2, SYCE1L, SYT13, TACC3, TCN2, TDP2, TFDP1, TFF1, TFF3, TIMP1, TK1, TLE5, TM4SF20, TM4SF5, TMBIM6, TMEM120A, TMEM176A, TMEM176B, TMEM220, TMEM37, TMEM59, TMEM97, TMIGD1, TMPO, TMSB10, TMSB4X, TOMM40, TOP2A, TP53, TPGS2, TPM1, TPRKB, TPSG1, TPX2, TRA2B, TRAP1, TSPAN1, TSPAN13, TSPO, TTR, TUBA1A, TUBA1B, TUBB, TUBB4B, TUFM, TXN, TYMS, UBC, UBE2C, UBE2I, UBE2S, UBE2T, UCN3, UCP2, UNC5C, UQCC2, UQCRFS1, USP1, VAMP2, VAMP8, VPS29, VRK1, VWA5B2, XBP1, XPNPEP2, YWHAH, YWHAQ, ZFP36, ZG16, ZNF428, ZNF703, ZWINT

Column: JEM_20191130_TableS1.xlsx-union_de_all_roc-gene
Caption: (Butler et al., 2018). Based on previously reported cell markers (Fig. S2 A and **Table S1**)  Click here for additional data file
Genes (819): AADAC, ABCC3, ACAA1, ACE, ACE2, ADH1C, ADIRF, ADRA2A, AGPAT2, AGR2, AHCY, AKAP19, AKR1A1, AKR7A3, ALDH1B1, ALDH2, ALDOB, ALPI, AMN, ANAPC11, ANP32B, ANP32E, ANPEP, ANXA4, AOC1, APEX1, APOA1, APOA4, APOB, APOC3, APRT, AQP1, AQP3, ARFGEF3, ARHGAP11A, ARL4A, ARL6IP1, ARPC2, ARPC3, ASAH1, ASCL2, ASF1B, ASPM, ASS1, ATF3, ATOH1, ATOX1, ATP1A1, ATP5F1A, ATP5MC1, ATP5MC2, ATP5MC3, ATP5MG, ATP5MK, ATP5PB, ATP6V0B, AURKB, B2M, BANF1, BBLN, BCAS1, BCL2L12, BCL7C, BEST2, BEST4, BEX2, BEX3, BIRC3, BIRC5, BLOC1S1, BLVRB, BSG, BTF3, BTG2, BUB3, BZW2, C11orf86, C12orf57, C12orf75, C19orf33, C1QBP, C1QTNF12, CA4, CA7, CACNA1A, CACYBP, CADPS, CALM2, CARD16, CARHSP1, CBR1, CBX3, CBX5, CBX6, CCDC34, CCNA2, CCNB1, CCNB2, CCND1, CCNI, CCT2, CCT6A, CD24, CD44, CD63, CD68, CD74, CD9, CDC20, CDCA3, CDCA7, CDCA8, CDHR2, CDHR5, CDK1, CDK4, CDK6, CDKN1A, CDKN3, CDT1, CEACAM5, CEACAM6, CEACAM7, CENPF, CENPH, CENPK, CENPM, CENPN, CENPU, CENPW, CEP126, CES2, CFDP1, CFL1, CFTR, CHCHD2, CHGA, CHGB, CHP2, CIDEB, CKAP2, CKB, CKLF, CKS1B, CKS2, CLCA1, CLDN15, CLDN3, CLDN4, CLIC1, CMBL, CMSS1, CNDP2, CNN3, COMMD6, COTL1, COX5A, COX7C, COXFA4L3, CPE, CPO, CREB3L1, CREB3L3, CRIP1, CRYBA2, CST3, CTSD, CTSE, CYB5A, CYBA, CYBRD1, CYC1, CYP2D6, CYP3A4, CYP3A5, CYSTM1, DDX39A, DDX5, DEFA5, DEK, DGAT1, DHFR, DHRS11, DHRS7, DMBT1, DNAJC12, DNAJC9, DNASE1, DNASE2, DNMT1, DPEP1, DSTN, DTYMK, DUT, DYNC2I2, EBPL, EDF1, EEF1A1, EEF1B2, EEF1G, EEF2, EGR1, EID1, EIF1AX, EIF3D, EIF3E, EIF3F, EIF3H, EIF3L, EIF4EBP1, ELAPOR1, EMP2, ENPEP, EPCAM, EPHB2, EPHB3, ERGIC1, ERH, ERLN, ESPN, ETHE1, ETS2, ETV1, EZH2, EZR, FABP1, FABP2, FABP5, FABP6, FAM162A, FAM3B, FAM3D, FAU, FBL, FBP1, FBXW5, FCGBP, FCGRT, FEN1, FEV, FKBP1A, FOS, FOSB, FOXA3, FOXM1, FRZB, FTH1, FTL, FUOM, FXYD3, GABARAP, GCG, GCH1, GCLC, GCSH, GDA, GDF15, GGCT, GGH, GINS2, GLRX, GLUL, GMNN, GNG2, GNPTAB, GOLM1, GPR15LG, GPRC5C, GPSM2, GPX2, GPX4, GRN, GSN, GSTA1, GSTP1, GTSE1, GUCA2A, GUCA2B, GUCY2C, GUK1, H1-10, H2AX, H2AZ1, H2AZ2, H3-3A, H3-3B, H4C3, HACD3, HDAC2, HEBP1, HELLS, HEPACAM2, HES1, HES4, HHLA2, HIGD1A, HINT1, HLA-A, HLA-C, HLA-DQB1, HLA-DRA, HLA-DRB1, HLA-DRB5, HMGA1, HMGB1, HMGB2, HMGB3, HMGCS2, HMGN1, HMGN2, HMGN3, HMMR, HNRNPA0, HNRNPA1, HNRNPA2B1, HNRNPA3, HNRNPAB, HNRNPC, HNRNPD, HNRNPF, HNRNPR, HP1BP3, HPCAL1, HPGD, HPRT1, HRCT1, HSD17B11, HSD17B2, HSP90AA1, HSP90AB1, HSPB1, HSPD1, HSPE1, ID1, ID3, IDH2, IER2, IFI27, IFITM2, IL18, IL32, ILF2, ILF3, IMPDH2, INSM1, ISG15, ITGB3BP, ITLN1, ITM2C, JUNB, JUND, KCTD12, KHDRBS1, KHK, KIF20B, KIF22, KIFC1, KLF4, KLK1, KPNA2, KPNB1, KRT18, KRT19, KRT20, KRT8, LBR, LCN2, LDHA, LDHB, LEAP2, LEFTY1, LGALS2, LGALS3, LGALS3BP, LGALS9, LGR5, LITAF, LMNB1, LMNB2, LRRC26, LSM2, LSM3, LSM4, LSM5, LUC7L3, LYPD8, LYZ, MAD2L1, MAF, MALL, MARCKSL1, MB, MCM3, MCM5, MCM7, MDK, MEIS1, MEP1A, MGAM, MGST1, MICOS10, MIF, MIS18A, MIS18BP1, MISP, MKI67, MLEC, MLPH, MLXIP, MME, MND1, MPST, MRPL11, MRPL12, MRPL37, MRPL51, MS4A10, MS4A8, MSLN, MT-CO1, MT-ND2, MT-ND5, MTTP, MUC1, MUC17, MVP, MYC, MYH14, MYL12B, MYL6B, MYO1A, MZT1, MZT2A, MZT2B, NAA38, NAALADL1, NACA, NAE1, NAP1L1, NAPRT, NASP, NBEAL1, NBPF14, NBPF19, NDUFB11, NENF, NEURL1, NEUROD1, NHERF1, NHP2, NICOL1, NISCH, NKX2-2, NME1, NME4, NOB1, NOP53, NOP56, NOTCH2, NPDC1, NPM1, NR1H4, NSD2, NUCB2, NUCKS1, NUCLEOLIN, NUDCD2, NUDT1, NUDT21, NUF2, NUSAP1, OAT, OLFM4, OSTF1, OTOP2, PA2G4, PABPC1, PAFAH1B3, PAICS, PAM, PARK7, PAXX, PBK, PBLD, PCK1, PCK2, PCLAF, PCNA, PCSK1, PCSK1N, PDE4C, PDIA6, PDK4, PDZK1, PDZK1IP1, PEPD, PFN1, PHB1, PHGR1, PHLDA2, PIGR, PLA2G2A, PLAAT4, PLAC8, PLP2, PMP22, POLD2, POLE3, PPDPF, PPIA, PPIC, PPIF, PPIH, PPM1G, PPP1R1B, PRAP1, PRC1, PRDX3, PRDX4, PRDX5, PRKDC, PROX1, PRPS2, PRR13, PRSS3, PSIP1, PSME2, PTGES3, PTGR1, PTMA, PTMS, PTPRN2, PTTG1, PYY, QPCT, QSOX1, RAB26, RAB27A, RAB3B, RACGAP1, RACK1, RAD21, RAD51AP1, RAN, RANBP1, RAP1GAP, RASD1, RBBP7, RBM3, RBMX, RBP2, RCN2, REEP6, REG1B, REG4, REP15, RGMB, RHEB, RHOC, RHOV, RIMBP2, RNASE1, RNASEH2A, RNASEH2B, RNASET2, RNF43, RNPS1, RPA3, RPL10, RPL10A, RPL11, RPL12, RPL13, RPL13A, RPL14, RPL15, RPL17, RPL18, RPL18A, RPL19, RPL21, RPL22, RPL23, RPL23A, RPL24, RPL26, RPL27, RPL27A, RPL28, RPL29, RPL3, RPL30, RPL31, RPL32, RPL34, RPL35, RPL35A, RPL36, RPL36A, RPL37, RPL37A, RPL38, RPL39, RPL4, RPL41, RPL5, RPL6, RPL7, RPL7A, RPL8, RPL9, RPLP0, RPLP1, RPLP2, RPS10, RPS11, RPS12, RPS13, RPS14, RPS15, RPS15A, RPS16, RPS17, RPS18, RPS19, RPS2, RPS20, RPS21, RPS23, RPS24, RPS25, RPS27, RPS27A, RPS28, RPS29, RPS3, RPS3A, RPS4X, RPS5, RPS6, RPS7, RPS8, RPS9, RPSA, RRM1, RRM2, RSL1D1, RTN4, S100A10, S100A11, S100A14, S100A16, S100A6, SAT1, SAT2, SCG2, SCG3, SCG5, SCGN, SCIN, SCNN1A, SCT, SDCBP2, SEC11C, SELENBP1, SELENOK, SELENOM, SELENOP, SELENOW, SEMA3B, SERBP1, SERF2, SERP1, SERPINA1, SET, SFPQ, SGK1, SGO1, SH3BGRL3, SH3KBP1, SI, SIVA1, SKA2, SLC10A2, SLC12A2, SLC15A1, SLC25A6, SLC26A3, SLC29A4, SLC39A5, SLC51A, SLC51B, SLC5A1, SLC5A12, SLC67A1, SLC6A19, SLC6A8, SLC7A7, SLC7A9, SLPI, SMC1A, SMC2, SMC4, SMIM14, SMIM24, SMOC2, SMPDL3A, SNRNP25, SNRPA, SNRPB, SNRPD1, SNRPD2, SNRPE, SNRPF, SNRPG, SNRPN, SOX4, SOX9, SPC25, SPDEF, SPIB, SPINK1, SPINK4, SPINT1, SRP9, SRPK1, SRSF2, SRSF3, SSR4, SSRP1, ST13, ST6GALNAC1, STARD10, STMN1, SULT1A1, SULT1A2, SUMO2, SYCE1L, SYT13, TACC3, TCN2, TDP2, TFDP1, TFF1, TFF3, TGIF1, TIMP1, TK1, TLE5, TM4SF20, TM4SF5, TMBIM6, TMEM106C, TMEM120A, TMEM176A, TMEM176B, TMEM220, TMEM258, TMEM37, TMEM59, TMEM97, TMIGD1, TMPO, TMSB10, TMSB4X, TOMM40, TOP2A, TP53, TPD52, TPGS2, TPM1, TPRKB, TPSG1, TPX2, TRA2B, TRABD2A, TRAP1, TSPAN1, TSPAN13, TSPO, TTR, TUBA1A, TUBA1B, TUBB, TUBB4B, TUFM, TXN, TYMS, UBA52, UBC, UBE2C, UBE2I, UBE2S, UBE2T, UCN3, UCP2, UNC5C, UQCC2, UQCRFS1, UQCRH, USP1, VAMP2, VAMP8, VPS29, VRK1, VSIG2, VWA5B2, WFDC2, XBP1, XPNPEP2, YBX1, YWHAH, YWHAQ, ZFP36, ZFP36L2, ZG16, ZNF428, ZNF703, ZWINT

Column: JEM_20191130_TableS7.xlsx-paneth_specific-Unnamed_0
Caption: (LYZ, CA4, CA7, and SPIB) and found the PLC cluster (Fig. 4 A and **Table S7**)  Click here for additional data file
Genes (78): ABCC3, ADRA2A, ALDH2, ARPC2, ARPC3, ASAH1, ATP6V0B, BEST4, CA4, CA7, CALM2, CARD16, CCND1, CD63, CEACAM5, CEACAM6, CEACAM7, CFL1, CKB, CLIC1, CTSE, DMBT1, DNASE2, EPCAM, ETHE1, FAU, FKBP1A, FXYD3, GMNN, GNPTAB, GOLM1, GPR15LG, GPRC5C, GRN, H3-3B, HES1, HES4, HIGD1A, HRCT1, HSPB1, ID1, ID3, IFITM2, IL18, ITM2C, KRT81, LITAF, LYPD8, LYZ, MEIS1, MSLN, NAE1, NBPF14, NBPF19, NEURL1, NICOL1, NOTCH2, OSTF1, OTOP2, PDE4C, PHLDA2, PPDPF, PPIC, PROX1, RHOV, RNASET2, S100A10, S100A11, S100A16, S100A6, SERP1, SH3KBP1, SPIB, TMEM59, TMSB10, TMSB4X, TSPAN1, UNC5C

Column: JEM_20191130_TableS7.xlsx-paneth_in_ileum-Unnamed_0
Caption: (LYZ, CA4, CA7, and SPIB) and found the PLC cluster (Fig. 4 A and **Table S7**)  Click here for additional data file
Genes (266): AADAC, ABCB1, ACADS, ACE, ADD3, ADGRG4, ADI1, ADIRF, AGPAT2, AGR3, AIG1, AKR1A1, AKR1B10, AKR1C3, AKR7A3, ALDH1A1, ALDOB, ALKBH7, AMN, ANPEP, ANXA13, ANXA4, APOA1, APOA4, APOB, APOC3, ARL2, ARLN, ASS1, ATOX1, ATP1A1, BEST4, BIRC3, BLOC1S1, BLVRB, BTG1, C11orf86, C17orf78, C1orf115, C2, CBR1, CCL25, CD68, CD74, CD82, CDHR2, CDHR5, CES2, CFDP1, CFTR, CHD9, CIDEB, CIMAP1B, CIRBP, CISD1, CITED1, CLCA1, CLDN15, CNDP2, COMTD1, CORO1A, CORO1B, CRIP1, CST3, CTSD, CYB5A, CYBRD1, CYP27A1, CYP2D6, CYP3A4, CYP3A5, DDC, DEFA5, DEFA6, DEGS2, DGAT1, DHRS7, DMBT1, DNASE1, DNASE2, DPEP1, DPP4, ECHDC2, EDF1, ENPEP, EPHX2, EPSTI1, ESPN, ETFB, EXD3, FABP2, FABP6, FAM13A, FAM151A, FAM3B, FBP1, FCGRT, FIS1, FKBP5, FTL, FUOM, GADD45B, GALK1, GCHFR, GDA, GLRX, GPX4, GSTA1, GSTA2, GSTK1, GSTM4, GSTO1, GUCA2A, GUCA2B, HADHA, HADHB, HEBP1, HEXIM1, HLA-C, HLA-DMA, HLA-DMB, HLA-DQB1, HLA-DRA, HLA-DRB1, HLA-DRB5, HPGD, HSD17B11, HSPA1A, HSPA1B, HSPB1, HYI, IFITM2, IL32, ITM2B, KCNJ13, KHK, KLK1, KRT19, KRT20, LGALS2, LYZ, MAF, MALRD1, MAOA, MDK, MEP1A, MGAM, MGST3, MISP, MME, MRPS21, MS4A8, MT1E, MT1F, MT1G, MT1H, MT1X, MT2A, MTTP, MUC17, MYO1A, N4BP2L2, NAALADL1, NAPRT, NDUFC2, NFKBIA, NR1H4, NUCB1, OAT, OLFM4, OSR2, PBLD, PCK1, PCK2, PCSK1N, PDK4, PDLIM4, PEBP1, PEPD, PLAAT3, PLAAT4, PLIN2, PLLP, PMM1, PMP22, POR, PPP1R16A, PQBP1, PRAP1, PRDX1, PROX1, PRSS23, PSMB9, PTGR1, PYCARD, RAMP1, RBP2, REEP6, REG1A, REG1B, REG3A, REG4, RELB, RGS2, RNF5, RPS4Y1, RSRP1, SAT2, SCP2, SELENOP, SEMA3B, SERPINA1, SERPINB6, SGK1, SI, SLC10A2, SLC12A2, SLC13A2, SLC2A5, SLC37A4, SLC39A5, SLC3A1, SLC40A1, SLC4A7, SLC51B, SLC5A1, SLC6A19, SLC7A7, SLC7A9, SMC3, SMIM24, SOD1, SOX6, SPINK1, SPINK4, SULT1A1, SULT1A2, SULT1E1, TCN2, TFPI, THOP1, TKFC, TM4SF20, TM4SF5, TM6SF2, TMC5, TMEM120A, TMEM176A, TMEM220, TMEM253, TMEM37, TMEM82, TMSB10, TNFRSF14, TNNC2, TOR1AIP2, TP53I3, TPPP3, UBB, UBC, USH1C, VAMP5, VIL1, VPS28, VSIR, XPNPEP2

Column: JEM_20191130_TableS7.xlsx-paneth-like_in_large_intestine-Unnamed_0
Caption: (LYZ, CA4, CA7, and SPIB) and found the PLC cluster (Fig. 4 A and **Table S7**)  Click here for additional data file
Genes (290): ABHD17C, ACTG1, ACTR2, ACVRL1, ADH1C, AGR2, APP, APRT, AREG, ARL14, ARPC2, ASAH1, ATP5MC1, ATP5MK, ATP5PB, ATP8B1, B3GNT7, BACE2, BCAS1, BEX3, BSG, C1QBP, CA1, CA12, CA2, CA4, CALR, CAMK2N1, CAPG, CAPN2, CCL20, CCL28, CCND1, CCNYL1, CD24, CD320, CD59, CD9, CDC42EP5, CDX1, CDX2, CEACAM1, CEACAM5, CEACAM6, CEACAM7, CFL1, CHMP4B, CKB, COXFA4L3, CPNE8, CTSC, CTSE, CYCS, DCTPP1, DDX21, DENND2A, DMAC1, DSC2, DSG2, DSTN, EBPL, EEF1A1, EEF1G, EGR1, EI24, EIF1AX, EIF2S2, EIF3H, EPB41L4B, ETHE1, FABP1, FABP5, FAM162A, FAM177A1, FAM3D, FKBP1A, FNIP2, FXYD3, GALE, GDF15, GIPC1, GLUL, GNG5, GNPTAB, GOLM1, GPA33, GPR15LG, GPX2, GRN, H2AJ, HIGD1A, HK2, HMGCS2, HMGN1, HNRNPA1, HNRNPAB, HOXB13, HRCT1, ID1, ID3, IER3, IGFBP2, IGFBP4, IL18, IQGAP1, ITM2C, KLF3, KLF4, KLF5, LCN2, LDHB, LEFTY1, LGALS3, LGALS4, LGALS9, LGALS9C, LITAF, LPP, LXN, LYPD8, MAL2, MAPK13, MARCKS, MARCKSL1, MED24, METTL21A, MGST1, MIDN, MIER1, MPC1, MRPL12, MRPS6, MS4A12, MT-CO2, MUC1, MUC12, MUC13, MUC4, MUC5B, MYC, MYDGF, MYOM1, MZT2B, NACA, NANS, NBEAL1, NDUFS5, NEU4, NHP2, NME1, NOX1, NPC2, NR4A1, NUPR1, NXPE4, ODC1, OTOP2, PABPC1, PADI2, PARM1, PDE4C, PDIA3, PDIA6, PFN1, PHLDA2, PIGR, PKIB, PKIG, PLA2G2A, PLAC8, PLBD1, PLCD3, PLSCR1, PPA1, PPIA, PPP1CB, PPP1R14C, PRAC1, PRDX6, PRKACB, PTMA, PTP4A1, QSOX1, RAB32, RAB5IF, RAC1, RAN, RARRES1, RARRES2, RCAN1, RHOB, RHOBTB3, RNASE4, RNF145, RNF186, RNF7, RPL10A, RPL15, RPL17, RPL18A, RPL22, RPL23, RPL27, RPL3, RPL32, RPL36A, RPL37A, RPL4, RPL5, RPL6, RPL7, RPLP0, RPN2, RPS12, RPS16, RPS17, RPS18, RPS19, RPS2, RPS20, RPS3A, RPS4X, RPS5, RPS6, RPS7, RPS8, RPSA, S100A10, S100A11, S100A16, S100P, SAMHD1, SATB2, SDCBP, SEC11A, SERBP1, SERINC2, SH3BGRL3, SH3KBP1, SLC20A1, SLC25A5, SLC26A2, SLC44A1, SLC44A4, SLC4A4, SLPI, SNORC, SNRPF, SOD3, SPINK5, SQOR, ST3GAL4, ST6GALNAC1, ST6GALNAC6, SULF2, SULT1B1, SYNGR2, TCEA3, TDP2, TFF1, TMED10, TMED2, TMED3, TMED9, TMEM123, TMEM54, TMPRSS2, TMSB4X, TNFRSF21, TPD52, TPM3, TRABD2A, TSC22D1, TSPAN1, TSPAN3, TSPO, TST, TXN, UGDH, UGP2, UNC5C, UQCRH, VDAC3, VSIG2, WFDC2, YBX1, YBX3, YWHAB, YWHAH, ZG16B

Column: JEM_20191130_TableS7.xlsx-paneth-like_in_colon-Unnamed_0
Caption: (LYZ, CA4, CA7, and SPIB) and found the PLC cluster (Fig. 4 A and **Table S7**)  Click here for additional data file
Genes (121): ACTB, ADH1C, AGR2, ANXA2, AP1S1, AREG, ARL14, ARPC2, ATP5MC1, BBLN, BSG, CA2, CALM2, CALR, CASP1, CCL28, CD24, CD55, CD59, CD9, CD99, CEACAM1, CEACAM5, CEACAM6, CEACAM7, CFL1, CHCHD10, COX7A2L, COXFA4L3, CRELD2, CSTB, CYCS, DSTN, DYNLL1, EI24, EIF5A, ETHE1, FABP1, FABP5, FCGBP, GAPDH, GFUS, GMDS, GPR15LG, GSKIP, H3-3B, HIGD1A, HINT1, HMGB3, HMGN1, HMGN2, HSPA5, HSPA8, HSPE1, ID1, ID3, IER3, IFI27, IFITM3, IFRD1, IGFBP2, IL18, ISG15, JPT1, KDELR2, KLF6, LCN2, LDLR, LGALS9, MGST1, MGST3, MTCH2, NICOL1, OCIAD2, PFN1, PHLDA2, PI3, PKIB, PLA2G2A, PLAC8, PLP2, PLSCR1, POLR2L, PPA1, PRELID1, PRXL2A, PSMB9, PSME2, PTMA, PTP4A1, RAC1, RBM3, RHOB, RPL18A, RPS4Y1, S100A11, S100A16, SDF2L1, SERF2, SLC25A39, SPINK4, TCIM, TFF3, TIMM10, TIMM13, TMEM141, TMEM147, TMEM54, TMSB10, TMSB4X, TPM1, TPM3, TSC22D1, TSPAN1, TSPAN8, UBE2L6, UGDH, URAD, VDAC1, ZG16, ZG16B
